Gene lists read by software from the paper's tables and supplementary files (Rummagene). Names were converted to human gene symbols, whatever the organism studied; row order is not kept.

Genes (790): SLC49A3, MVD, CTSK, MPI, GJB5, TEDC1, CCDC42, SCARF2, B3GNT9, PUF60, WDR86, ANKRD55, POU2AF3, ANKMY1, LRRC45, MYL11, SDSL, TINAG, ASTN1, MEGF8, SFT2D1, LENG1, PRKCZ, SPC25, LTBP3, UBE2QL1, ATP5F1E, TMEM214, HPS6, MGST2, SLC13A2, SLCO1A2, TSSK2, TSC2, NOL3, HYAL3, TPRN, C1QTNF1, MSR1, HDAC6, SPMAP2, CCDC22, GML, EHD1, FADS2, RASSF6, HEXIM2, PLEKHG4, HCST, TNFAIP6, TOP1MT, RHBDF1, VWA5A, RIPK4, CACFD1, TFPI2, TRPM8, NCBP2AS2, FOXN4, RHOT2, ABITRAM, EMG1, MRPL12, EIF1AD, VPS18, GTPBP6, U2AF1L4, HRH1, SERGEF, NUDT18, NRN1L, CIITA, SCTR, CTSS, ACBD7, CEACAM16, GPX2, TNNI3, DGCR8, AK6, AXL, TPBGL, ADGRG1, GM2A, DEDD2, ZMAT5, STARD10, PTH1R, ACSBG1, NUDT16L1, MS4A8, ZSWIM8, NUDT22, CCDC107, TRIM56, MRPL17, OTUB2, SMARCD3, MALSU1, S100A2, CDH6, KRT19, LSM3, ADGRF3, ANKRD33B, TTC9B, CHMP4A, ATP5PD, ZNRD2, MFGE8, ADA, TSPO, DNAAF3, ANXA13, CCDC136, HYLS1, CHST15, ATP6V1E1, NLRC5, ATG16L2, RHOD, CHRNE, KATNAL2, HTRA1, FABP3, SWSAP1, KDF1, GATAD1, PLIN5, TNIP2, PRM1, ADGRG3, LXN, PSTPIP1, NDUFA2, TNFRSF11B, ZNF696, TMEM115, GMPR, SLC25A23, TRAP1, GPRC5D, THY1, HOXB13, NT5DC2, SLC39A3, TM7SF2, MRPL54, ASPSCR1, TLL2, ARMC6, CDC25B, CTDNEP1, LRRC36, EGR2, MIOX, GJB4, MRPL2, SLC13A5, MICOS13, SMIM17, MRPL24, ITFG2, ISG15, NLE1, CC2D1A, LSM10, SULF2, CCHCR1, NLRP13, ERICH6, TEX38, EIF4EBP3, MRPS25, ADAMTS13, AP5Z1, KCNJ16, MBD3, GMFG, XYLT1, RBM24, CCNF, CFAP157, USE1, CACNA1B, CMC4, SPAG8, SLC66A3, DGKQ, CCDC187, METRNL, KRT17, ASB13, WFIKKN2, MAP2K2, CMC1, MAOA, PADI6, AJM1, MAPKAPK2, VNN2, RAB37, AK8, NUPR2, RRAD, TRPC1, FOXK1, LIN7C, ANAPC2, ENO3, PRMT5, NXN, INSYN1, YJEFN3, OSER1, ZACN, ARF4, PTX3, AAAS, VTI1B, RAD51D, ADIRF, SLFNL1, ZBTB1, TMEM106C, B4GALNT4, HACD4, LPAR2, CD74, RAB26, CREG2, COG1, TIMP1, NDUFB11, SHROOM3, CPLANE2, CSRP3, ANXA1, DNM1, COMMD4, CACNG1, TMEM18, DNAI4, CABP5, GLI4, NFKB2, MRPL14, PDGFRA, PON3, SDHA, GAREM2, NDUFS7, DCTN3, TMT1A, RASL10A, TBXA2R, HSD17B1, SACK1A, TMEM37, EEF2KMT, HGF, ACCS, MMP23B, HTRA3, MAP1LC3C, ZDHHC8, HRAS, EDN1, CTSL, PDK4, ISM2, CD83, NAA10, PIK3C2G, VEGFA, SPNS3, GADD45G, GLYATL3, TRPC5, DMWD, MRPL55, TMEM44, IL6, MMP13, GRHPR, SMPD3, KRT35, ADCK2, BGLAP, DHRS7, GFRA3, GAR1, SLC27A3, AKAP1, TEX46, RASL11A, GTF2H3, RILPL1, EMC9, MRPL23, LPCAT3, HELT, ABI3, GARIN5A, MYO16, DDX56, NUDT16, CLDN16, GPR161, NFKBIE, SHD, OTUB1, LRRC51, TMEM11, INHA, COL22A1, RMND5B, BORCS5, SLITRK2, MED11, RBM43, TEX264, EPHX1, HIP1R, MARCHF9, PKN1, HAGH, NR1I3, XAB2, PROS1, GGN, IGFBP5, GOLT1A, SHARPIN, METTL13, TMEM26, KCNT1, KLK15, BUD31, CLCA2, SLC4A3, ING1, ATG101, GABRB3, CYP19A1, MRPL36, GNG13, TRPC5OS, RPL26, PALM, SIGLECL1, NOP2, FA2H, TUBB4B, ZNF574, ECI1, PTPRN, SF3B5, PRDX1, HENMT1, DET1, THEM5, TMEM239, SH3BP2, ACAD9, EEF1D, MAST3, FN3K, PLS3, RNF31, PADI1, TARBP2, EREG, NELL2, CD164L2, EMP3, ZSWIM2, NHP2, SUPT4H1, FCHSD1, IHH, TRPM4, GNG4, POMT2, EXOSC4, VSIG1, FSHR, TMEM8B, TAL1, BCO2, SLC4A2, TP73, TTC36, BCL2L1, RFC3, NUAK1, GLIPR2, HDGFL2, LPAR6, CRABP2, VWC2, KCNQ2, CXCL16, KCTD12, TSACC, GPX4, ME3, CHAC2, PVR, ERF, SLC46A3, HTR6, SLC25A28, ANXA11, PKIB, TDRD10, FPGS, DHX58, CKM, ADORA2A, OXT, POLR2L, HOMER3, UBXN6, GUK1, TCERG1L, ZNF16, CA4, SLC10A2, ITGB1BP1, TRPC4, CRY2, ZNF692, FBXW9, AMIGO2, FGF8, MST1, HPDL, EHD3, HOXD4, MYBPC2, UXT, RASSF1, AMACR, GRTP1, PECAM1, DYSF, MRPL41, CNOT7, TENT5D, ALDH3B1, ENOSF1, GTF3C5, NPY1R, ZMIZ2, DEPP1, WDR90, PROX2, ASL, PATL2, UQCC5, SPINT1, CHDH, WDR38, SLC47A1, UCP1, DRC12, MRPL30, HNRNPK, PNMA8A, CD9, ABCD2, MMP1, ZNF775, NAALADL1, SLC6A12, VSTM2A, AAMDC, THBD, ZMYND19, TTLL12, DUSP23, CDH10, KLHDC8A, KLHDC8B, THRB, REG4, PPP1R7, TOP3B, MTHFR, INTS1, ADGRA2, ZEB2, PSMF1, CYP11A1, OBSCN, KRT32, GPRIN1, PYROXD2, BLOC1S4, NR4A3, FOXL2, DPCD, TAS1R3, TEPSIN, CCN2, NPL, SCUBE2, FKBP2, FST, OXLD1, PAX2, CSF2RB, GRAMD1B, SUSD2, RAX2, IL4I1, TZMP1, PI15, TMOD4, NUGGC, ZFYVE1, LRRC73, TMEM125, SPRN, PAX7, FRMPD3, CCDC17, FLOT1, CD52, SKIL, VAMP5, LRRC26, CDC42EP5, SH2D3A, CYTH2, POLR2G, SLC47A2, SUV39H1, GULP1, GNG8, CALM3, INAFM2, WDR5, MAP3K6, FAM131C, BOLA2B, TRIB2, HBM, GEM, FBXL13, MAP3K12, AOX1, ALAD, ENDOG, CCDC92, CASP8, MMP12, RHCG, ARHGAP22, ASPHD1, SYNE4, TFAP2C, P2RY13, PHC1, HSD3B1, PPIB, PNPLA1, TMEM119, VSTM2B, LRFN2, NFKBIZ, NAP1L5, SAMSN1, ZNF576, MBD6, KIFC2, SPATA19, SLC22A15, ARFRP1, HDAC10, ZNF280D, PTPMT1, USF1, KHK, IL33R, CD72, SLC6A16, CCDC24, ZNF622, PWWP2B, SPSB2, RASGRP4, NEDD9, ZNHIT1, CHMP2A, TUFM, GFUS, CHCHD6, NEFM, FDXR, RUFY4, TREM1, DOCK6, MPV17L2, HSH2D, ZDHHC16, ZNF579, UST, ZSCAN16, STRA6, SPTA1, KCNJ15, PIDD1, EXOSC5, CPT1B, SMPD4, GPR75, LUM, SDR16C5, DHRS12, FBXO47, UPK3B, BHLHE41, KEL, SMCO3, TIMM17B, ADCK5, STC1, GLYCTK, DRAXIN, AP1S3, LRRC24, SYT15, ATP6V1B1, TMEM39B, RBM7, BCKDHA, DAB2, NDUFA8, NMRK2, KCNJ11, PNPLA3, ITGB7, MRPL40, CCDC80, KRT5, PAOX, KLF1, PPP1R3D, SAYSD1, TECPR1, SLC5A9, EXOSC1, COL1A1, GLOD5, YBX2, ELF3, BOP1, SMG9, CD44, FAM186A, ACAA1, FAAH, HAX1, MVB12A, FAM24A, CD274, YIF1A, TEKT1, DHPS, ACTN3, CGA, IL17B, MRPL48, S1PR1, IL2RG, CERCAM, PLCD1, ASB9, DACT2, RPLP2, CDPF1, VPS37D, FBLN1, CTSH, HTR5A, HSF4, SORBS3, CCND2, GAS2L2, SGK1, KCNE5, TINAGL1, SFTA2, GSC, FANK1, MAOB, LZTR1, ZNF672, FBP1, CIBAR2, AMH, STAB1, GNMT, OSBP2, DDX39A, DHRS7C, SNRPA, MXRA7, PLOD1, DPM3, EIF6, NDUFAF8, SCAND1, POLD2, ITPKC, UBE2L3, OLR1, SH3TC2, PCSK1, RGS4, SDC4, MAP3K8, PMM1, TRNP1, SPC24, CCDC12, TGFB1, RBP1, EVA1B, CTCFL, CFAP45, MUSTN1, SCLY, MMP9, LRP12, CAPN5, SERPINA1, CEP131, THBS2, GGT6, SPATS1, POSTN, HFE, EPHB6, MANEA, MYBPC3, POLR2I, TM4SF1, SYNGR1, WDR31, RXFP3, ADM, GALNT16, SULT1C2, G0S2, CENPM, SLC51B, SLC43A2, TNNC1, GCM2, IFI35, IPO9, SNRNP25, RASAL3, SHFL, EXOSC6, GCG, CCM2L, SLC17A2, TMEM128, EVI2A, TPGS1, WDR24, NDUFAF7, NAPRT, LTK, SEPTIN3, PDE6A, AQP6, PINK1, TRAPPC5, SPP1, RECQL4, GAS1, TUBGCP6, RSPO3, CHTF18, CSNK1D
Column: DataSheet4.CSV--Sheep_s_DEGs_between_GV_to_MII
Caption: Click here for additional data file

Genes (2218): POLE4, HSD17B2, PSMG1, ZNF792, OTUB2, EEF1D, GPANK1, TRIM32, SMS, ADI1, NDUFS5, RGS18, CRIP1, RPS16, DRG1, PSMB5, MYO1C, TNFRSF8, CLDN7, COPS9, ANK1, PAIP2, PKIG, ENTREP2, SLC5A2, ACOT7, LEPROTL1, DPH1, SIAH1, DNAJC18, DHX34, BUD31, VRK3, TOMM22, SNF8, CPQ, FANCG, RPS3A, PSMF1, NAA80, SLC2A8, ASAP3, PKD1, MKX, LYZ, ARL4C, EXOC3L1, R3HCC1, ARHGEF4, POLL, SNRPC, RPL23, UBXN6, CACFD1, PPIF, MICALL2, PSMB6, LRRC61, RTKN, MRPL17, PERCC1, NEURL1, CNNM3, KRT82, TSPEAR, TSEN54, ABHD6, BUD23, LSMEM1, ATP6V1C2, DGKZ, TEKTL1, RABL3, HARS1, MAP7D1, ADCK5, SART3, SLC35F6, GPNMB, CREB3, TXNDC15, MRPL27, JCAD, MTG2, OSER1, TEAD2, EPO, UFSP1, METTL1, RNASEH2A, LRRC14, VPS18, IRF3, CHRNE, FGR, HEPH, RTL9, CPSF1, LSM4, RUSC1, IL27RA, MRPL40, TXNDC17, ALDOC, DPM2, ARRB2, BRAT1, TTBK2, RUVBL1, ARL5B, TPM2, MAP3K6, PLSCR3, DAGLB, EFNA3, PRKRIP1, ICAM3, AIFM3, BPIFB2, MLH1, RNF39, JAK3, PSMC2, SCRN1, YIPF3, ZNF622, CCND1, ATP6V1D, SERPINF1, WNT2B, LSM6, SLC4A1, SARS1, GPX2, ETV2, DEFB1, NXT1, KCNK15, PSMB2, TMSB10, IFT172, MXRA7, THSD8, GARIN1A, RNF121, SMIM22, INTS1, ZSWIM4, CHCHD5, FRMPD3, NECAB3, ST8SIA5, DNAJC30, CSDC2, ZNF687, TGFB2, PRMT7, LY86, AKR1B1, FAM89A, CCDC89, FIGLA, POLR1H, WDR24, MRPS25, ZNF25, RNF113A, POLD4, NANS, ONECUT1, CCNO, INHBA, CISH, ARHGEF19, SCD, TIMM9, NRP1, PMM2, DTX1, NES, AMDHD2, RNASE6, RPL31, SH3GLB2, CDR2L, RPL36AL, TCF4, SWSAP1, NPAS2, COPS5, DNAJC24, ARHGAP27, HRH1, GGA1, PATE1, RBM15B, CDC5L, ZNF793, PELI3, LTBP2, COQ8A, SLC66A1, EIF2B2, IL6, MED20, CNTF, DEXI, STIP1, RXRB, CD86, FCGR2A, D2HGDH, UBXN1, STX5, COMMD5, TECR, PYGB, MTCP1, GZMM, MROH7, PNMA8C, DUSP22, NLRC3, EPN3, WDR25, YIF1A, EIF3D, PSME1, PMP22, RASD2, CLEC4D, NAPRT, SH3BGRL, RAG2, DYNC2LI1, SPIRE2, BRMS1, REEP3, CHRNG, CDK3, NDUFA11, SPR, GLIPR1, FCSK, MST1, DBNL, MLN, CALHM4, ZBTB48, PAGR1, TRAF2, EXOSC3, SARS2, SNX21, SF3B5, MRPL38, P3H4, EGLN2, PPM1F, RBMS3, FYB1, UBL4A, CCDC92, DYNLRB1, LGALS3, PPP1R12C, ERLN, TMEM115, TIMM17B, PIGQ, DDRGK1, NDUFS7, LATS2, COPZ2, PIPOX, GCAT, RPS6KL1, MUL1, ARFGAP1, ACCS, PATL2, OTUB1, MSRB1, ELAVL4, ABHD18, CACNA2D3, ADSL, SEMA3C, MARCHF9, INPP5K, RPL5, PTPA, DDIT3, AK1, FNDC10, DMTN, GSS, TOR1AIP1, PHF5A, LPIN3, LPXN, ACVRL1, CD151, SYNE3, CSNK1D, CENPB, SGF29, ATP7B, GIT1, LIMS2, TMEM37, MORN1, UCN, SLC16A13, TPI1, DMWD, GNB1L, BCL2L1, C1QTNF3, ST8SIA4, RGP1, TRAPPC5, SEMA3D, FCF1, DHRS13, CHRNB1, RAB5IF, TEX264, FSTL5, RNF180, CCDC77, SPINK5, WDR53, EXD3, IL23A, DYNLT3, ZACN, SCX, SLC3A1, GUK1, PDLIM3, TCTA, ASPSCR1, ETV4, MARCKS, TMEM40, EIF2B5, RBCK1, GDPGP1, ATP6V1E1, CENPM, TEX38, TRMT1, NIT1, IL17RB, TAFAZZIN, RAB4B, TSKS, THTPA, MORN5, STK16, TSPAN4, TEDC1, SUV39H1, COLEC10, ST6GALNAC5, OXSM, ACOT8, CDH2, SNX1, SMIM26, SYT4, RPS29, GTF2H5, DXO, RBM3, SNUPN, NOL12, SESN2, GYPA, KLHDC8B, ASF1A, GARS1, COL8A2, SLC27A5, RAP2C, LAD1, KIF17, SIRT6, SLC38A4, SLC23A1, SPNS2, PALM2AKAP2, TARBP2, ACO2, GUCY1B1, HAUS7, DHODH, CYTH2, POP7, CFAP45, TIMM17A, RHOD, TOMM7, YBX3, CD300H, APBA3, GHDC, TMEM150C, SNU13, SCG3, ZFYVE28, AKAP12, PRKD2, PLAAT2, AP1M1, NEIL2, TMEM106C, NXN, CENPW, PRKCI, ZDHHC4, SUCLG1, ZNF624, MYOCOS, S100A13, POLR2I, CD74, CCDC51, RMND5B, MCM5, ADGRL4, MRPL12, NKIRAS1, ARHGDIB, SIRT2, MFSD6L, P2RY14, UGCG, DAAM2, FAM186B, NUDT17, NSMCE1, ENTREP1, KPTN, HS3ST1, KIFC2, PC, LOXL3, ITGB4, CHCHD6, CACNA1S, NLRP3, BPHL, PPIL2, TCIRG1, RPL39, COMMD3, LMAN2L, NCKIPSD, BRD9, CCDC24, AIF1L, PTH, RASSF3, POLD2, STOML1, CKB, LRRC14B, NDUFB9, S100A11, TSBP1, CCDC63, MITD1, SPRING1, TCL1A, LYPLA1, SLC39A3, EXOC7, SLC25A45, LIN37, NDUFS6, PRKACB, SLC25A1, CLHC1, RNF187, TPRN, PMAIP1, FZD6, GLYCTK, ERCC2, TOMM70, DYNLL1, GPS1, NDUFA1, MRTO4, GRWD1, NFATC2, ELOA2, CAV1, TKT, NSDHL, NDUFV1, SPCS3, KCNAB1, SLC4A11, CACNB3, PHF21B, ARL6IP4, CTSH, POU3F1, RPL30, ZNF517, CRYZL1, ULK1, ADAM11, JMJD7, MRRF, TTC1, KCNIP1, COL5A3, TDRD10, S1PR1, GSG1, ATP5MC2, SMARCB1, PRDX2, ATP5MJ, ITGB6, PYGO1, DNAJA3, ARHGAP20, CDKN3, DDX41, PLEKHG3, PPP1R16A, ENO3, ZNF691, MICAL1, PTRHD1, SNX20, ASGR1, NDUFAB1, UBL7, WDR74, XTBD1, NODAL, OTOG, CFAP410, ZFYVE1, NUDC, PPCS, MRPS33, RNF128, PKN1, HDAC8, WNT10B, RAPGEF3, ESS2, MYG1, GREM1, ITGB1BP1, WASHC3, MYL11, LPL, CD200R1, ACP1, PANK2, CYTH4, LIG4, MAP1B, RNF183, LPAR6, SETDB1, RIT2, PRR5L, FOXK1, PODXL2, FBXL22, UBE2Q1, COASY, NFIL3, NFKBIE, ARL4A, NOL3, MRPL23, CHST4, RCCD1, SRRM2, KHDRBS3, HTR3B, CARHSP1, DNAI2, NTMT1, NDUFA9, TOX, RPS13, KLF1, NEUROG1, FXR2, YARS1, NAA10, KCNU1, LRRC23, ISG15, SLC16A11, PANK1, DMRT2, RPL21, ASS1, KLHDC8A, GFM2, SMAD1, GLIPR2, RPL6, GRAP2, SMPD2, PARP11, RPS15A, RNF31, PRMT8, ZNF213, CISD3, NUDT18, P4HTM, RIPK3, ERCC3, NDUFB7, ZDHHC2, FCER1G, SLC25A39, RPL8, PLEKHG4B, PIGR, TCHH, TM7SF2, MON1A, POLR2K, MED25, GRTP1, CALB2, FAM81B, QARS1, FLNC, MAST2, IGFBP5, SPSB3, ATP5PD, ARR3, S100A6, THAP7, NUDT22, CDK5, MAPK3, CARD19, HSD17B7, RPL27A, RGS14, NDUFC1, POP4, ATP5F1E, VAMP8, RTN4IP1, TFB2M, ZNF865, SRM, PSTPIP1, ATP5PF, RHCG, FGF23, ZNF263, HES2, UFC1, EPS8L3, PAAF1, CHFR, TRPM4, B3GALT6, NANOS1, RPUSD4, DRAM1, FSCN1, SUSD3, NFKBIA, ROBO3, RABGGTA, CCT3, DENND2D, CRTAM, PI4K2A, DUS3L, GADD45GIP1, PEX7, HIP1R, USE1, SLC17A9, VPS9D1, SERPINE1, SRSF1, MMACHC, DYNLRB2, ALPK3, AURKAIP1, TMEM125, ZNF296, ATG101, VARS1, CCM2, POLR2L, SLC22A23, PSKH1, LSM7, ZBTB3, EEF1A1, PTHLH, MYNN, TSPAN33, PIH1D1, JAG2, RHAG, ATOH8, PCK2, GUCY2D, ABRA, SYNGR3, TFAP2D, GAS2L1, RBIS, TRMO, LTBP3, FGD2, EIF1B, HRAS, TMEM258, ADAMTS13, GASK1B, WDR6, ZNF783, ARMCX2, LGALS1, GBX1, NDUFB11, HAGH, ATP5ME, STARD5, SUMO3, UPB1, ABCA6, SARM1, FN3K, LSM10, GDF11, SLC68A1, SYN2, PIN4, SART1, MMP24OS, ABCD4, BPNT1, DGKQ, INPP5J, RPS23, MFSD2A, NEK8, RUVBL2, ASIC3, SLC6A15, FSCB, SMIM41, RPS20, DCC, YAE1, C1QTNF2, RAD21L1, SACK1F, LRWD1, ACP4, CHMP2A, UBE2J2, STEAP3, PRELID1, SELE, DAPK2, GFRA3, SLC25A6, GNG14, BRICD5, RPS28, RPS18, MRPS10, FAIM2, CHST12, RHBDD3, SLC25A4, CFAP157, NOP10, ZHX1, GLRX5, SRPRB, RPS25, CHMP4C, MPP1, ETNK2, A4GALT, PAM, POLR3E, CHMP1A, BIRC3, SLC35A3, ENDOV, ZNF804B, GIPC1, BOLA1, ZMYND19, STMN3, EFCC1, OXLD1, TTC7A, CD83, ERG, ICAM1, ELOVL1, SELENOO, PYROXD2, C1QC, PLA2G2F, FSCN2, SLC25A38, SNRPA1, RSPH14, RIDA, TGFB3, DYDC1, ITPRIPL1, PEX6, GEMIN6, PLCD1, ATP13A5, PUF60, ITPKC, RPS5, TNFAIP6, SMDT1, GDPD1, GPR149, MRO, DEPP1, RIMS3, CHMP6, TRAPPC6A, GPX8, MRPL35, HHLA1, CARS2, DYNC2I2, KEAP1, LRFN3, GARNL3, VEPH1, PCYT2, OTOP1, FBP1, NADSYN1, TET1, WASHC1, MYT1, SHARPIN, NDUFA8, TMEM114, ZNF350, ZSCAN21, PTPRK, PADI1, CDK1, ZNF410, ARAF, PES1, CBX8, MYOF, TMPRSS11A, NLRX1, OGFOD3, BNIP1, CD63, ACCSL, BYSL, ZNF556, MICALL1, ENO2, PADI6, CDC37, SLC25A16, VAT1, COQ7, CCN5, TMEM18, REXO5, BAP1, ZFPM2, ANKRD55, PON2, ADRA1D, GNG5, DRC1, B2M, VAT1L, CLIC5, COQ8B, MPP4, DBX2, ALX1, TRAP1, POLR3K, LMO3, GPN1, TERT, MLST8, NIPSNAP3A, TBL3, AVPI1, SSBP1, PDE6D, ITPKA, RPS10, SLX9, PSMD6, CRISPLD1, NR0B2, TRIM26, FAM89B, DCK, TNFRSF1B, F3, UCK1, ZFPM1, CDCA5, ZBTB17, JMJD4, FASN, SLCO4A1, CIAO1, ACTR1B, FDX2, TEAD4, ATP5PO, OGFOD1, NIBAN3, TRPV4, DENND6B, ATIC, NARF, TMTC3, RASL11A, YRDC, ATP13A1, GCDH, PLXDC2, COL2A1, COL23A1, SNRPD1, HERC6, FGFR1OP2, ZNF331, MSR1, HAX1, BTF3L4, COG1, RPS19BP1, MED7, PLEKHO2, SAMD10, SYTL1, THAP4, KLK10, RPS8, PHPT1, TRAPPC2, RAB11FIP3, PIDD1, DUS2, FKBP10, UMODL1, CACNA2D1, ORAI2, MAGED2, SMC5, ARMC5, AGFG2, TMEM147, BRF2, RPS7, FBXW5, RP2, EPHB1, FAM174C, CDK16, NDUFS3, ATP6V0C, NDUFAF3, CCRL2, DRC11L, SHROOM1, TEX13D, HS6ST1, DPCD, FH, MRPS2, RIOX2, GALNT13, KLK12, IPO9, EDF1, NUBP1, ZAR1, RALY, PHGDH, ALPL, IL15, SLITRK4, ERCC1, SLC19A3, CXCL14, ZFAND3, TIMP3, FSIP2, POLD1, PSMA3, MYH6, LGALS2, DAD1, HOMER3, MAP3K1, DGAT1, STARD10, OSCP1, IFNGR2, ASB6, TINF2, TIMM10, TTLL12, TARS2, MAMSTR, MIEN1, PGM2L1, SMG9, MTMR14, MRPL32, ADA, AGMO, ITPA, PSME2, BBIP1, CFAP276, ABCA9, RPL17, GGN, CD209, DRC4, CFAP119, TMEM205, DNAH17, CMSS1, CPLANE2, ADCY7, ZEB2, GBGT1, ZNF467, TMEM128, PALB2, DELE1, FAU, PLPP7, NEDD8, OGDHL, WNT10A, BOP1, ATP5MC1, GDI2, RSPH9, MRPL28, LOX, PPP2R5D, PDIK1L, PTGES3L, HROB, ADGRE5, RRP9, GJB5, CDK5RAP3, ADAMTS14, NMI, IP6K1, NAPA, AP1S3, NOP9, SRGAP2, CSRNP2, POGLUT2, MYCT1, SPG7, SLC37A4, ZNF668, SAP25, BIK, DUSP23, RPLP2, POMGNT1, TST, RAB25, LINGO4, TMCO6, UBE2B, KCNJ13, TTLL4, CCDC13, DIPK1C, SOD1, PLA2G4E, NEBL, QTRT1, CCDC157, PIP5KL1, TIFA, MFAP2, RPL18A, SKP1, VPS29, XAB2, MS4A7, JUND, MAPT, EIF3M, TSSK3, HAUS2, CCDC134, ZNHIT1, METTL27, GTSF1, ABCC6, CFAP263, CD72, RPL24, SERPINB6, RPUSD3, CCDC22, CNIH4, GTF3A, EMC6, MVB12A, STUM, DNAAF3, LSM8, ACTG2, ROMO1, ADCY1, RPS27A, AKT1S1, ALS2CL, CD68, DGCR6L, FUBP3, PER1, EBPL, PTPN6, SH3GL3, SPA17, DIABLO, ATF2, RPL35, PITX2, TMEM92, ZNF16, RPL7A, VPS33B, OIP5, TMEM101, FXYD6, PLCB1, CTHRC1, ZNF335, MATCAP1, ARFRP1, TCEA2, SLC16A6, KLHL40, PTGES2, MORC2, SERPINB9, DNAJA4, CDK10, MRM1, SSBP4, RASAL3, LONP1, SLC15A2, LAMB2, FPGS, AP4M1, FOLR2, CABP1, TRIM56, PSMC3, SMUG1, EIF3K, ALDH4A1, OST4, TPM4, PEX11B, CCDC66, STMN1, SHD, CALCRL, LALBA, SLC7A5, SLC6A13, POP5, ORC4, FBXL14, STYXL1, SPATA9, ANTKMT, CRAT, PUSL1, ARMC6, KIF1C, FBXL8, GNPNAT1, SPATA25, CASTOR2, LIPT2, ZNF114, NOBOX, ARVCF, DEDD, IRF8, EBF1, WDR54, TFE3, SLC25A41, GSK3A, ARMCX3, MCAT, SLC38A9, ZDBF2, HSPA2, FKBP4, NR4A2, B3GNT3, HPGD, PARP2, SRPK3, FASTKD5, CDK7, CBFB, IGBP1, MLKL, SATL1, PSMD10, EFEMP1, IRF2, RPS19, B4GALT7, PMPCA, CHKB, TRIM9, AGO2, SKP2, ASL, ZMYND10, SYT3, DHPS, NDUFA13, PSMD13, MIF, TRIP4, IL33, VPS11, PADI3, TEPSIN, PIN1, MRPS15, NIPA1, IMPA2, SMIM12, TMC7, FAM110A, FOXI3, TMEM8B, DECR2, ROPN1L, KRT10, DYNLT1, SMARCD3, PIGC, CLK4, NPM2, CCKBR, SMTN, S100A9, UTP18, MYO15B, BORCS6, WRAP53, MRPL55, PHLDB3, SYF2, ZNF274, ZFP64, SNX17, MZT2B, RPS26, KTI12, EIF4A3, NFKBIB, THOP1, CABP7, ANKRD33B, MDH1, GUCA2A, GNG13, ROGDI, TIMM10B, PPM1J, MRPL2, FXN, SLC6A4, ATP23, SLC16A14, MAP3K10, ARMCX4, CLIP2, POLR3H, HCFC1R1, RSPO1, RPL11, NDUFB3, IFI6, CNBD2, HGS, U2AF1L4, SNPH, GALK1, NR2E3, ARHGAP8, DCUN1D2, BLOC1S1, IL7R, PPP2R3C, GFI1B, PLA2G4B, BSPRY, REEP2, AP5S1, ENDOG, MAPK13, PIF1, NECTIN1, LAMA3, ALOX12, CAD, LLPH, RAD9A, ELK3, TRMT2A, RASSF2, SLC1A3, PAOX, DVL1, PIP4P1, EEF1B2, BUB3, MTHFSD, BTBD16, PPA1, MED31, UROD, TMEM234, MRPL20, RPP25L, RAB1B, ANO9, PCLO, FUCA2, WDR5, SERPING1, MRPL57, RASL12, IBA57, POLM, PAXX, GSX2, TOM1, IRAK1BP1, SMTNL1, RFX2, NACC1, TMEM11, NDUFV2, MAPK7, MLYCD, CALML4, KLK11, TUBB4A, LETM1, PPP6C, KCNK3, MZF1, YJU2B, GPAT2, EIF6, RBX1, REXO4, CCDC86, PLCB2, DUS4L, IKBKG, XAF1, CCDC62, PAK1IP1, CA9, DHX58, KLHDC9, RPL27, FAM229B, MCRIP2, TMEM161A, FBXO17, GPX1, LPCAT3, VCAN, GEMIN2, BAIAP3, ARMCX1, MED8, ZNF576, TRIM45, FXYD5, MYBPC2, NDRG2, TIGD5, ATP2C2, ZGPAT, IFNG, B3GAT3, PRXL2B, IFFO1, IDH3G, ANAPC13, PRRT3, CLEC4F, B4GALT2, TNFRSF25, PCED1A, GAB1, SPC25, GPATCH1, HFM1, FAM149A, SLC7A7, FKBPL, SPATC1L, TSR2, SYK, TMC6, NECAP2, ECSIT, UBE2F, TREML1, IFT88, FBXO24, ARL11, ATP5F1D, ANKMY1, LRRC49, COQ4, HCLS1, FADS6, CHTF18, IDH2, ORAI1, CENPT, METAP1D, COPS6, TMEM120A, PLA2G4F, SNURF, TATDN2, TAS1R3, BACH1, ZNRD2, TIMM22, FDXACB1, IER5, NPR2, CAPS, PROB1, NDUFV3, MYL10, RPS6, FASTKD4, HHEX, CD53, SYS1, IFT27, NCAM1, DYDC2, FLAD1, VWA5B2, UBAP1, CCDC71, IL22RA2, EMID1, DDX39B, STKLD1, TM4SF1, PLXNB2, CATSPERH, CCDC200, MOB1B, RAB31, PPIB, MIEF2, DNAJC5, GPR15, SCN2B, THBS3, ATP5F1A, PHB2, LYSET, SRARP, IMP3, ISG20L2, SLC25A10, YIF1B, MRPS12, UBE2M, SMG5, PWP1, RFX4, VWCE, DCPH1, CLTA, SH3BP2, RPS6KA1, TRADD, IL36RN, SOAT2, STX10, ZNF671, NIPSNAP1, ABCF3, CD44, TCEAL9, SLC35B1, NSFL1C, PHLDB2, DPH2, HSF1, MAD2L2, IGFBPL1, BAK1, POMT2, ATP5F1B, SENP8, XRCC6, APOL6, RPL38, ENHO, C2CD2L, PIK3R6, CDH12, CACNA2D4, CLTB, POM121L12, MICOS10, POLE3, GMPPA, ENPP7, MOB3A, TXNRD2, PRKCZ, KIAA0408, KCNT1, LENG8, PIK3CD, PEX14, GNL3, TNNI3, KRTCAP3, CSKMT, RTF2, HSPA12A, RPL36, PTX4, GMPS, WDR18, OXA1L, LRRC75B, GOLM2, INPPL1, IKBKB, TCN2, ANKRD1, NOC4L, GAREM2, PPP1R3F, PPCDC, SELENOS, SOCS2, BAIAP2, HEXD, HTR5A, RABEPK, EIF3F, TRIM54, NDST2, TSACC, GAP43, UBQLN4, EID3, RAB3IL1, PRR5, SMKR1, BDH1, DLL3, PDK2, ZNF786, PINK1, ODR4, EEF1AKMT3, TONSL, MYO1H, PLS3, DHRSX, ZNF572, LRMDA, FTSJ1, ATG4B, PLBD1, YKT6, FA2H, ARHGEF16, NUDT8, TEN1, NOC2L, DAZAP1, BRPF1, PHKG2, PPP1R11, CASP3, TUBB4B, CAMKV, ZNF358, PEX16, MAP1S, KCNC4, NR1H3, ALKBH4, PNLIPRP1, GAMT, XPR1, ECSCR, UCHL1, SMTNL2, DPYSL4, SDSL, RPS9, GSTO1, STAP2, ANKS3, ZNF692, WDR45, TRIR, MRM2, RPP40, SNX19, FAM193B, ARX, PREB, TTYH3, KCNA2, ABR, AKAP1, VAMP5, TPRKB, ELMO2, SEC14L5, GRN, POGLUT3, PTRH1, GALNT17, ACOT4, BHLHE41, PMM1, PANX2, IL32, RPL29, CRYBG2, USF1, FBXL17, AZIN1, FDXR, YBX2, LRRC3B, SMIM30, PAPSS2, PLAAT5, TSR3, FARSA, EEF1G, GPR146, RFNG, MYOZ3, CIDEC, AKNA, MRPS18B, CD58, MMUT, RPL14, FAHD2A, KRTCAP2, RSPH1, RPL37A, PSD4, GRK6, GET3, GMPPB, ALKBH2, LTK, VILL, EMC9, ZSWIM8, PPOX, SLITRK5, BAD, KAT5, NECTIN2, KLF3, UNC13D, TBC1D10A, EIF3G, PITPNM1, APEX1, TUBB6, ARSI, ACTL6B, MINDY4, LDHA, PDLIM2, ENKD1, SNAPC5, CNPY2, RPL34, GPR50, FZD2, NIF3L1, TMEM219, GRAMD1A, PSD2, RPL12, RPL19, OGFR, CCDC124, TMEM203, POLR2H, SAMD9L, ANGPTL6, TPRG1, ZFAND2B, ZPR1, RUNDC3A, TBKBP1, ZC3HAV1L, FAM32A, GHRH, PTPRZ1, PYURF, ANKRD45, NR1I2, RGS10, CAPN10, GJB1, ZFYVE27, SKOR1, SKIC8, GALT, CUEDC2, BORCS5, HSD11B1, PGLS, OSGEPL1, SOX8, RPS4X, PWWP3A, VSIG10L2, TFRC, INKA1, PSMB10, TMEM250, RIN1, CPEB2, CEACAM19, PWP2, B3GALT4, ZNF239, CXCL8, IDH3B, POLR3D, COPS4, CDNF, IER5L, PEX11G, ARFIP2, SLC13A5, TMEM256, ACOT11, IL10, PROC, EXOSC4, RECQL4, ATP6V1F, TLCD1, METTL6, ECI1, TIMM13, QRSL1, GPR19, CFB, PANK4, GJA4, TCEAL4, UBOX5, TTLL11, HS3ST2, RAB43, RNF133, ZNF574, KGD4, ZSCAN2, GNPTG, SPRY1, MPC1L, SNTA1, SRRD, DSN1, ZNF593, FANK1, ICAM2, MRPL14, PTCD2, SLC9A5, TXNL4B, HSD17B8, TUFM, CHI3L2, MED30, SPSB2, RFC3, TPCN1, ANAPC2, NCAPH2, TOMM40, PSMC5, KIF22, TMUB1, ZNF512, SARDH, DHRS3, FAM3D, PSMD4, LHX8, CHCHD3, P2RY10, CRB2, CAVIN1, RFXANK, RPF1, LRFN1, RNH1, DTX2, PSMA6, LRRC75A, DDX49, GMPR, CMC4, KIF12, HSPA8, WDR27, TEX48, NT5DC2, MROH2A, ITIH5, RPL28, DEDD2, ARMC12, NLE1, DCTN2, ZSCAN31, CCND2, UTP11, ITGA3, POLR2G, PDE9A, FBL, RANGRF, SGSM3, SLC25A3, AP2S1, CFAP184, MTX1, TMEM53, DSC2, PEAR1, ALCAM, TSC22D3, ANKLE1, SLC6A2, CCDC167, PHB1, ELOB, TEX28, CHMP4A, CD19, TSPAN8, DHDDS, FAM50A, TBC1D25, FBXO46, SSMEM1, MDH2, ZNF79, PLAAT3, TCTN1, NAIF1, SERTAD1, LYSMD1, ATP13A3, PSEN1, KCTD14, CTSS, NDUFAF8, PRR29, SRGN, GLRX2, NPR3, DHDH, NXF1, MED9, ZC3HAV1, ELMO3, NAXE, EXOSC5, TPCN2, MTHFR, RPL10A, TREM2, PSMB7, RPL4, RPL22L1, RFX7, COQ3, POMGNT2, RPL18, HAUS5, TMEM126A, AP5Z1, ANGEL2, TMCC2, CLPTM1, IFT22, DCTN1, KRT76, EPS8L1, FGFR3, UBE2J1, CHCHD7, CHPF, PSENEN, ABHD17A, CPPED1, RPL7L1, GSTZ1, EPHB6, RAB13, MRPS14, DEF6, SDR42E2, NSUN5, KCNJ3, ATP5IF1, RGS5, EHD1, MTERF4, ARG2, DLX1, HOXD9, SCAI, PQBP1, ATPSCKMT, INTS9, HMBS, BORCS8, NFKB2, DNASE1L2, CALD1, TRAPPC4, ARMH1, B3GNT4, METTL22, TBPL2, ATP5MK, CCDC184, GTF2F1, RNF25, RGS16, MEA1, PAQR7, BABAM1, GRHPR, IRF1, WIPF3, CA6, TFR2, E2F2, ZNF804A, SERPINB12, SHOX2, BCAR3, AIPL1, SNX8, OCEL1, CNTROB, MRPL43, KLHL25, SLC30A2, AHNAK, CD80, SSU72, RNF122, EMG1, TRAPPC14, IZUMO4, FIS1, PRICKLE3, KCNAB2, TTC31, PSTK, DHRS11, THEM4, PAFAH1B3, MRPS35, SUPT7L, ZMAT5, SQLE, CHAC1, EEIG2, TCEAL7, YJEFN3, ACOT13, MRPL10, POLRMT, HK2, NUDT6, CCDC32, RABAC1, MAP3K19, KLHDC4, CNTN2, SIT1, PPP1R14B, SORBS3, LPAR2, RAP1GAP2, SLC6A12, NAT9, EEF1AKMT2, DHRS9, MVD, MRPS7, IRF7, EIF3H, GPATCH3, NUAK2, NLRP12, MMP11, PBDC1, SETD6, USP45, DMAP1, PIK3C2G, GNAI1, WDR81, PRDX4, LRRK2, CSF2, ACTL7B, SERPINB2, MAB21L4, CCHCR1, ACAA1, MIB2, XBP1, S100A10, NKD1, ABCB6, ZNF157, ZNF629, MMAB, PACSIN3, INTS11, FCGRT, LSM3, MED27, OVCA2, EXOSC2, CPEB4, PTGIR, PPP1R14C, RAB19, SLC5A9, RPL26, HMCN2, DMAC1, THSD1, MB21D2, TFDP2, METTL26, MMP2, NDUFA2, MRPS18A, LZTS3, PKDCC, WDR38, REEP4, INTS5, GDPD5, ZBTB1, NAA38, CACNG5, INPP5B, ZNF3, FBRSL1, GABRD, GFPT2, HGF, MRPL54, NELFE, ASB12, CCL15, FKBP2, CXCL11, P3H3, NUBP2, DGUOK, FAIM, RMDN1, CCL27, CXCL10, ZSCAN18, RPL32, SAPCD2, FERMT2, ZNHIT2, MCRIP1, ZNF771, RNF125, MID2, APOA2, GPT, PCID2, ZER1, LAMTOR4, CBLC, UPP1, ZNF32, DCP1A, HSBP1, ATP5MF, ATXN7L2, DPH7, TMEM50A, GON7, B9D2, SPINK2, PDK4, HK3, MPV17L2, TOE1, TFPI2, TRMT10B, SAC3D1, TUT1, HEPACAM2, MIX23, VIM, FAM163A, RPL13A, MVK, HSD3B7, CADM2, CC2D1A, AMN1, KHK, HHIPL2, EQTN, POLR2F, CENPN, NOB1, MTFMT, SLC16A5, SPOUT1, EIF3I, CD274, BOLA2B, MRM3, MRPS18C, TSTD3P, FABP5
Column: DataSheet2.CSV--Donkey_s_DEGs_between_GV_to_MII
Caption: Click here for additional data file

Paper: PMC8832878
